Source: Rummagene, which extracts columns of genes from supplementary tables. Genes are given as human symbols even where the study used another organism, and not in the table's order.

Genes (11): ACTN1, ANO6, CYCS, GP1BA, MYH9, NBEAL2, PLAU, RBM8A, RUNX1, TUBB1, WAS
Column: 12959_2025_Article_797.nxml-Table_1-GeneMutation

Paper: PMC12696962
